Paper: PMC10071686
Gene lists read by software from the paper's tables and supplementary files (Rummagene). Names were converted to human gene symbols, whatever the organism studied; row order is not kept.

Column: 12885_2023_Article_10742.nxml--Gene
Caption: the RT-qPCRs, each in triplicate (n = 3). Primers sequence list in the Table **2**  RT-qPCR gene primers sequenceGAPDHKLF2APOA1FAM83AHMGCS1HMGCRMVKMVDIDI1FDPSTM7SF2DDIT4FDFT1DHCR7DHCR24SC5DEBPHSD17B7MSMO1CYP51ANSDHLSQLELSS
Genes (22): IDI1, LSS, DHCR7, EBP, SACK1A, MVK, KLF2, FDFT1, DHCR24, MSMO1, HMGCR, NSDHL, GAPDH, MVD, APOA1, HSD17B7, FDPS, TM7SF2, SC5D, SQLE, HMGCS1, DDIT4
